Gene lists read by software from the paper's tables and supplementary files (Rummagene). Names were converted to human gene symbols, whatever the organism studied; row order is not kept.

Genes (11): RPS6KB1, PIK3R1, AKT1, RPS6, PIK3R2, AKT3, PIK3R3, RPS6KB2, PTEN, PIK3CA, AKT2
Column: 41388_2025_Article_3634.nxml-Table_2-Unnamed_0

Paper: PMC12714574
